Paper: PMC10217660
Gene lists read by software from the paper's tables and supplementary files (Rummagene). Names were converted to human gene symbols, whatever the organism studied; row order is not kept.

Column: foods-12-01993.nxml--Group
Caption: tubes with different excipients and their mixtures (S1–S14), according to the compositions of capsules (**Table 1**)  Composition of capsules containing caffeic acid-IC2C3IIC5C6IIIC8C9C10IVC12C13C14
Genes (8): C2 SUPT20H C12orf57 C6 ST6GALNAC4 C9 C3 C5
